Source: Rummagene, which extracts columns of genes from supplementary tables. Genes are given as human symbols even where the study used another organism, and not in the table's order.

Genes (22): CCR2, CCR7, CD14, CD27, CD4, CD69, CD8A, CTLA4, CXCR3, FCGR1A, FCGR3B, FOXP3, FUT4, HAVCR2, IL21R, KLRC1, KLRG1, KLRK1, LAG3, NCAM1, SELL, TIGIT
Column: DataSheet1.pdf-0-Antibody

Paper: PMC13597363
